Paper: PMC6195690
Gene lists read by software from the paper's tables and supplementary files (Rummagene). Names were converted to human gene symbols, whatever the organism studied; row order is not kept.

Column: 12974_2018_Article_1325.nxml--Name
Caption: listed in Tables 2, 3, and 4. The meningitic E. coli PCN033 group displayed 6**5**  The distinct differential proteins in hBMECs in response to meningitic E. coli strains PCN033 and RS218PCN033EXOSC4IFT74DMDRBM5CBWD6TELO2KRT9TBOL1HIST1H1CHIST1H1DHIST1H1EHIST1H1BMIF
Genes (12): H1-3, MIF, H1-5, TELO2, RBM5, IFT74, ZNG1F, KRT9, EXOSC4, H1-4, H1-2, DMD
